Paper: PMC12380583
Gene lists read by software from the paper's tables and supplementary files (Rummagene). Names were converted to human gene symbols, whatever the organism studied; row order is not kept.

Column: Table_1.DOCX-3-Event_code
Genes (5): C5, C4A, C2, C3, C6
